Paper: PMC6724746
Source: Rummagene, which extracts columns of genes from supplementary tables. Genes are given as human symbols even where the study used another organism, and not in the table's order.

Column: Table_1.XLSX-Sheet1-Unnamed_0
Caption: relative to control samples (n = 3). The complete RT-PCR data are available in **Supplementary Table S1**  Complete RT-PCR data presented as the ΔCt values ± SEM (n = 3)  Click here for additional data file
Genes (11): CD81 FLOT2 HGS PDCD6IP PLD2 SMPD1 SMPD2 SMPD3 SNCA STAM TSG101
